Paper: PMC7169337
Source: Rummagene, which extracts columns of genes from supplementary tables. Genes are given as human symbols even where the study used another organism, and not in the table's order.

Column: VOP-17-212.nxml--Case
Genes (8): ATP5PF, F10, F2, F3, F5, F7, F8, F9
